Gene lists read by software from the paper's tables and supplementary files (Rummagene). Names were converted to human gene symbols, whatever the organism studied; row order is not kept.

Genes (13): HLA-B IL6 HFE IL6ST HLA-A HLA-DRB1 TNFRSF1B TNF IL6R MMP1 IL1B HLA-C IL1A
Column: dmn024.nxml--Gene_locus_protein_name_and_its_function
Caption: crucial role in secondary follicle recruitment and selection of the dominant follicle (Fauser and **V**)  Polymorphisms in genes encoding sex hormones and hormone regulators, enzymes involved in metabolism and biosynthesis, or paracrine factorsNameSex hormones and hormone regulatorsAMHAMHR2ESR1ESR2FSHREnzymes involved in metabolism and biosynthesisCYP19A1Paracrine factorsBMP15MTHFR

Genes (8): BMP15 ESR2 FSHR AMH CYP19A1 ESR1 AMHR2 MTHFR
Column: dmn024.nxml--Gene

Paper: PMC2515090
